Paper: PMC6478911
Gene lists read by software from the paper's tables and supplementary files (Rummagene). Names were converted to human gene symbols, whatever the organism studied; row order is not kept.

Column: 41467_2019_9839_MOESM4_ESM.xlsx-Panel_e-COL2A1
Caption: this published article (and its supplementary information files). The source data underlying Figs. 1e-i, **2b**  Source Data Figure 2
Genes (6): ACAN, CCL2, IL6, SOX9, PRG4, HSPG2
